Paper: PMC6821644
Source: Rummagene, which extracts columns of genes from supplementary tables. Genes are given as human symbols even where the study used another organism, and not in the table's order.

Column: fmicb-10-02424.nxml--Gene_name
Caption: Mass spectrometry analysis allowed us to identify these melatonin-binding proteins. The results, shown in **Table 1**  Identification of proteins purified from the SDS-PAGE gel using nanoLC-(Orbitrap) MS/MSPYK2TEF1ENO1ENO2FBA1ADH1TDH1TDH2TDH3
Genes (6): ADH1A ENO1 ENO2 PTK2B SLC5A5 USP7
